Paper: PMC8652059
Source: Rummagene, which extracts columns of genes from supplementary tables. Genes are given as human symbols even where the study used another organism, and not in the table's order.

Column: fphys-12-763417.nxml--Unnamed_1
Caption: on a subset of known deacylase substrates involved in metabolism, redox homeostasis, or inflammation (**Table 2**)  Role of Sirt1, Sirt2, Sirt3, Sirt5, and Sirt6 in maintaining cellular metabolic processes, oxidant homeostasis, and reduction of inflammationp53PGC1αFOXO1SREBP1cSREBP2STAT3NF-κBHMGB1tauα-TubulinCDC20PEPCKG6PDp65OPA1IDH2ATPβSOD2CPS1SHMT2HMGCS2SOD1H3K9H3K56
Genes (14): SREBF2, OPA1, CDC20, SHMT2, PCK2, CPS1, HMGB1, STAT3, FOXO1, G6PD, HMGCS2, SOD1, SOD2, IDH2
